Paper: PMC13683804
Gene lists read by software from the paper's tables and supplementary files (Rummagene). Names were converted to human gene symbols, whatever the organism studied; row order is not kept.

Column: v1.xml-Table_1-From
Genes (9): MAN1B1, KEAP1, KIF20A, RIMKLB, ADAM8, EML2, PMP22, EIF3M, ACLY
